Source: Rummagene, which extracts columns of genes from supplementary tables. Genes are given as human symbols even where the study used another organism, and not in the table's order.

Genes (97): SDHB SOX2 USF3 MTOR APC ERBB3 SDHC PIK3CA TP53 NF2 POT1 RBM10 SEC23B KRAS AXIN1 GNAS NTRK2 KIT AKT1 ERBB2 MYC WRN KLLN STK11 GREM1 SLC5A5 EIF1AX POLE ARID1B TTF2 IDH2 CTNNB1 KMT2A DICER1 MED12 SLC34A2 KMT2D MAP2K2 POLD1 CDH1 PPM1D IDH1 FGFR3 PRKAR1A MUTYH TTN ATM TG LTK TPO SDHD MSH2 CHEK2 CDKN1B NRAS PTEN SMAD4 SDHA BRAF DAXX RET DUOX2 PDGFRA AXIN2 ROS1 ESR2 PARG BRCA1 TERT NTRK1 SPOP SRGAP1 JAK1 TTF1 EWSR1 NRG1 NTRK3 THADA HABP2 FGFR2 SRRM2 CDKN2A PTK2 JAK2 AKT3 CRTC1 ERBB4 PAX8 NF1 FGFR1 ALK RB1 EZH1 MAML2 BRCA2 TSHR EGFR
Column: 12022_2025_9863_MOESM3_ESM.docx-0-Supplementary_Table_1_List_of_genes_included_in_the_THYROSAN_panel

Paper: PMC12126348
